Paper: PMC6861239 (part 2 of 3)
Gene lists read by software from the paper's tables and supplementary files (Rummagene). Names were converted to human gene symbols, whatever the organism studied; row order is not kept.

Column: 41467_2019_13208_MOESM7_ESM.xlsx-Adipose-NODE2
Caption: diagram of shared MetSyn genes among the three tissue-specific networks. See also Supplementary Data **4**  Supplementary Data 4
Genes (811): A2M, AATF, ABL1, ACACB, ACTB, ADAMTS9, ADD1, ADIPOQ, AGAP2, AHR, AIMP2, AIP, AKAP13, AKAP8L, AKT1, AKT2, AMFR, ANAPC5, ANGPT1, ANGPT2, ANGPT4, ANKRA2, APP, APPBP2, APPL1, AR, ARHGAP36, ARID3A, ARID4B, ARNT, ART1, ASCC1, ASCC2, ASXL1, ATF1, ATF2, ATF3, ATF4, ATF7, ATF7IP, ATM, AVPR2, BACH1, BAG1, BARD1, BATF, BATF3, BCL3, BCOR, BMAL1, BRD1, BRD2, BRD4, BRD8, BRF1, BRF2, BTAF1, BTG3, BTK, BTRC, C1QTNF1, CA1, CA4, CABIN1, CACNA1S, CACNG1, CALM1, CALR, CARM1, CASP3, CASP8, CAV1, CBFA2T2, CBFA2T3, CBFB, CBL, CBX1, CBX3, CCDC106, CCNA2, CCNB1, CCND1, CCND3, CCNDBP1, CCNH, CCR1, CD247, CD300LG, CD36, CD58, CD9, CDC25B, CDC37, CDK1, CDK10, CDK2, CDK5, CDK6, CDK7, CDK9, CEBPA, CEBPB, CEBPD, CEBPG, CHD3, CHD8, CHD9, CHRND, CHUK, CIITA, CITED2, CLCN1, CLOCK, CLU, CNNM3, COMMD1, COMMD6, COP1, COPS2, COPS5, COX5B, CPAP, CREB1, CREB3, CREB3L1, CREBBP, CREBRF, CREBZF, CREG1, CREM, CRKL, CSN1S1, CSNK2A1, CSNK2A2, CTBP1, CTBP2, CTCF, CTDSP2, CTNNB1, CTNNBIP1, CTSL, CUEDC2, CUL1, CUL2, CUL3, CXCL8, CYBC1, CYP19A1, DAP3, DAPK3, DAXX, DCAF6, DDB2, DDIT3, DDX54, DEFB132, DHX9, DMRT2, DNAJA3, DNASE2B, DNMT1, DNTTIP2, DOK2, DPF2, DR1, DRAP1, DUT, E2F1, EBF1, EDF1, EGFR, EGR1, EHMT1, EIF2AK3, EIF5B, ELAVL1, ELF1, ELF2, ELF4, ELK1, ELK3, EN1, ENC1, EP300, EPAS1, EPB41L1, EPOR, EPRS1, ERCC3, ERG, ESRRA, ETHE1, ETS1, ETS2, ETV5, ETV6, EWSR1, FBXL6, FBXO38, FBXW11, FGF10, FGF6, FGFR2, FHL2, FHL3, FHL5, FILIP1L, FKBP4, FKBP5, FLI1, FLNA, FOS, FOSL1, FOXC1, FOXF2, FOXN2, FOXN3, FOXO1, FUS, FYN, GABBR1, GABPA, GADD45A, GADD45G, GADD45GIP1, GAK, GAPDH, GATA2, GATA3, GATA6, GLI1, GPR153, GPRC5B, GPS2, GRB14, GRB2, GRB7, GSK3B, GSN, GTF2A1, GTF2A2, GTF2B, GTF2E1, GTF2E2, GTF2F1, GTF2F2, GTF2H1, GTF2H4, GTF3C2, GTF3C3, GTF3C4, GTF3C5, GYS2, HAND2, HAUS7, HBP1, HCFC1, HDAC1, HDAC2, HDAC3, HDAC4, HDAC5, HDAC6, HDAC7, HDAC9, HDLBP, HELZ2, HERPUD1, HEXIM1, HEXIM2, HIF1A, HIPK1, HIPK2, HK3, HLCS, HMGA1, HMGB1, HMGB2, HNRNPA2B1, HNRNPDL, HNRNPU, HOXA11, HOXA5, HOXB3, HOXB8, HOXC10, HOXC8, HOXD9, HSD11B1, HSF1, HSP90AA1, HSPA1A, HSPA4, HSPA5, HSPA8, HSPB7, HSPB8, HTT, ID1, ID2, ID3, ID4, IER3, IFI16, IGFBP3, IKBKB, IKZF1, IL2RB, IL6ST, IMPA2, ING4, IQGAP2, IRF2, IRF2BP1, IRF3, IRF8, IRF9, IRX6, ISL1, ITCH, ITGA6, ITGA7, ITGB1, ITGB3, ITGB3BP, ITPR1, JAK1, JAK2, JAK3, JDP2, JMJD1C, JUN, JUNB, JUND, KAT2A, KAT2B, KAT5, KAT6A, KAT7, KCNAB1, KCNIP3, KDM1A, KDM5A, KEAP1, KLF10, KLF12, KLF16, KLF3, KLF4, KLF5, KLF6, KLF7, KLF9, KLHL31, KLHL40, KMT2E, L3MBTL1, LCK, LDB1, LDLR, LDOC1, LEP, LEPR, LGALS8, LIPE, LMNB1, LMO2, LMO4, LMX1A, LNX1, LRIF1, LRSAM1, LVRN, LYL1, LYN, MAD2L2, MAF, MAFB, MAFF, MAFG, MAFK, MAGED1, MAP2K1, MAP3K8, MAPK1, MAPK10, MAPK14, MAPK3, MAPK7, MAPK8, MAPK9, MAPKAPK3, MAX, MCM2, MCPH1, MDFI, MDM2, MDM4, MECP2, MECR, MED1, MED15, MED24, MED25, MEF2A, MEF2C, MEF2D, MEIS1, MEIS2, MEN1, MGA, MGST1, MITF, MLIP, MLX, MLXIPL, MNAT1, MRGPRX2, MSC, MSS51, MSX1, MTPN, MYBBP1A, MYC, MYEF2, MYF6, MYH1, MYH10, MYH2, MYL1, MYOZ3, NAP1L1, NCF1, NCOA1, NCOA2, NCOA3, NCOA4, NCOA6, NCOR1, NCOR2, NDN, NEDD8, NELFB, NFAT5, NFATC1, NFATC2, NFE2, NFE2L1, NFE2L2, NFE2L3, NFIB, NFIC, NFIL3, NFIX, NFKB1, NFKB2, NFKBIA, NFKBIB, NFKBIE, NFYA, NFYB, NFYC, NKD1, NKRF, NMI, NONO, NOTCH1, NPAS2, NPAT, NPDC1, NPM1, NR1H2, NR1H3, NR2C1, NR2C2, NR2C2AP, NR2F1, NR2F2, NR2F6, NR3C1, NR3C2, NR4A1, NR4A2, NRBF2, NRIP1, NSD1, NSD2, NSMCE3, NUMA1, OCSTAMP, OXT, PA2G4, PARK7, PARP1, PASK, PBX1, PBX2, PCBP1, PCGF6, PDCD4, PDE7A, PELP1, PFKFB1, PGR, PHB1, PHB2, PHC2, PHF8, PIAS1, PIAS2, PIAS3, PIAS4, PIK3R1, PKNOX1, PLIN1, PLIN2, PMF1, PML, PNRC2, POGZ, POLR2A, POLR2C, POLR3F, POT1, POU2F1, PPARA, PPARD, PPARG, PPARGC1B, PPP1R13L, PPP2CA, PPP2CB, PPP2R1A, PPP2R3A, PPP3CB, PPP4C, PRKACA, PRKAG3, PRKCD, PRKDC, PRMT1, PRMT5, PRPF6, PRPF8, PRSS36, PSEN1, PSIP1, PSMC2, PSMC5, PSMD10, PSMD4, PTEN, PTGES3, PTPA, PTPN1, PTPN11, PTPRB, PURA, RAB27A, RAB3A, RAB3D, RAB3GAP1, RAB8A, RACK1, RAD21, RAD54L2, RAD9A, RAN, RANBP9, RARA, RARB, RARG, RB1, RBBP4, RBL1, RBM42, RCC1, RCHY1, RCOR1, REL, RELA, RELB, REST, RFC1, RFX1, RFX2, RFX3, RFX5, RFXANK, RFXAP, RNF14, RNF144A, RNF2, RNF25, RNF4, RNF6, RNF8, RPA2, RPH3AL, RPL23, RPLP0, RPS16, RPS3, RPS6KA1, RPS6KA4, RPS6KA5, RPS6KB1, RUNX1, RUNX1T1, RUNX3, RUVBL1, RUVBL2, RXRA, RXRB, RXRG, RYBP, SART3, SDAD1, SET, SETD6, SETD7, SETDB1, SFPQ, SGF29, SGTA, SH3RF1, SHC1, SHMT2, SIN3A, SIN3B, SIRT1, SIRT2, SIRT6, SKI, SKP2, SLC25A4, SLC36A2, SLC48A1, SLC4A4, SLN, SMAD1, SMAD2, SMAD3, SMAD4, SMARCA2, SMARCA4, SMARCC1, SMARCC2, SMARCD1, SNAI1, SNAI2, SNAP29, SNAPC2, SNAPC4, SNW1, SOCS1, SORBS2, SP1, SP100, SP2, SP3, SP4, SPI1, SPOP, SQSTM1, SRC, SREBF1, SREBF2, SRF, SRSF11, SSBP2, SSBP3, STAP2, STARD9, STAT1, STAT3, STAT5A, STAT5B, STK16, STK36, STUB1, STX8, SUB1, SUFU, SUMO1, SUMO2, SUV39H1, SUZ12, SVIL, SYVN1, TAB1, TAB2, TADA3, TAF1, TAF10, TAF11, TAF12, TAF13, TAF15, TAF1A, TAF1B, TAF1C, TAF1D, TAF2, TAF3, TAF4, TAF4B, TAF5, TAF6, TAF7, TAF8, TAF9, TAL1, TBK1, TBP, TBPL1, TCEA1, TCF12, TCF21, TCF3, TCF4, TCF7L2, TDG, TDP2, TEAD1, TEAD3, TEK, TENT5A, TERF1, TFAP4, TFDP1, TFDP2, TFE3, TFEB, TFEC, TGFB1I1, TGIF1, TGIF2, THRA, THRB, TIE1, TLE1, TLE5, TMF1, TNIP2, TOP1, TOPBP1, TP53, TP53BP1, TP53BP2, TPRG1, TRAF2, TRARG1, TRIB3, TRIM24, TRIM28, TRIM33, TRIP10, TRIP4, TRIP6, TRRAP, TSG101, TTC3, TWIST1, TWIST2, TXNRD1, TYK2, UBE2I, UBE2L3, UBE2L6, UBE3A, UBQLN4, UBR5, UBTF, UCP3, UNC13B, UNC5CL, USP12, UXT, VDR, VGLL4, VHL, VLDLR, WDR5, WDR77, WWTR1, XIAP, XIRP2, XPO1, XRCC5, XRCC6, YAP1, YBX1, YES1, YWHAQ, YY1, ZBTB16, ZBTB2, ZBTB7A, ZFYVE9, ZHX1, ZHX2, ZHX3, ZMIZ1, ZMYND11, ZNF366, ZNF423, ZNF512B, ZNF76, ZNHIT3, ZYX

Column: 41467_2019_13208_MOESM7_ESM.xlsx-Liver-NODE1
Caption: diagram of shared MetSyn genes among the three tissue-specific networks. See also Supplementary Data **4**  Supplementary Data 4
Genes (1363): A2M, AATF, ABCA1, ABCB11, ABL1, ACACB, ACLY, ACTB, ACTL6A, ACTN1, ACTN4, ACTR2, ACTR3, ACTR5, ACTR8, ADA, ADD1, AFDN, AHNAK, AHR, AHSA1, AIP, AKAP13, AKAP8, AKAP8L, AKR1B1, AKT1, AKT2, ALB, ALDOB, ALX1, ALX3, ALX4, ALYREF, AMBP, ANKRA2, ANP32A, ANP32B, ANXA2, APLP2, APOA1, APOA2, APOB, APOC1, APOE, APP, APPBP2, AR, ARG1, ARHGEF2, ARID3A, ARID4B, ARID5A, ARNT, ARRB1, ARX, ASCC1, ASCC2, ASCL2, ASF1A, ASGR1, ASGR2, ASH2L, ASXL1, ASXL2, ATAD2, ATF1, ATF2, ATF3, ATF4, ATF5, ATF6, ATF7, ATF7IP, ATG101, ATIC, ATM, ATP2A2, ATP5F1B, ATP5F1C, ATP5MF, ATXN2, AXIN1, BACH1, BAG1, BAG3, BAP1, BARHL1, BARHL2, BARX1, BARX2, BBS1, BBS2, BBS4, BCAR1, BCAS2, BCKDK, BCL3, BCL6, BCLAF1, BCOR, BHLHE40, BHLHE41, BIN1, BLCAP, BMAL1, BRD3, BRD4, BRD8, BRI3BP, BSX, BTF3, BTRC, C1QA, C3, C5, C5AR1, C6, C7, CABIN1, CAD, CALM1, CALR, CAPN1, CARHSP1, CARM1, CASP3, CASP8, CAV1, CBFA2T3, CBR1, CBX1, CCDC106, CCNC, CCND1, CCND3, CCNDBP1, CCNH, CCNT1, CCT2, CCT7, CD4, CD93, CDAN1, CDC25B, CDC27, CDC34, CDC37, CDHR2, CDK10, CDK2, CDK4, CDK5, CDK7, CDK8, CDK9, CDKN1A, CDR2, CEBPA, CEBPB, CEBPD, CEBPG, CEP57, CERS2, CFH, CFHR3, CFL1, CHD3, CHD4, CHD8, CHD9, CHUK, CITED2, CLEC4G, CLOCK, CLTC, CLTCL1, COMMD1, COMMD6, COP1, COPA, COPG1, COPS2, COPS3, COPS4, COPS5, COPS6, COPS7A, CORO1A, COX5B, CPB2, CPEB1, CREB1, CREB3, CREB3L1, CREB3L2, CREB3L3, CREBBP, CREBRF, CREBZF, CREM, CRK, CRKL, CRP, CRY1, CSK, CSNK1E, CSNK2A1, CSNK2A2, CSNK2B, CTBP1, CTCF, CTDSP2, CTNNB1, CTNNBIP1, CTPS1, CTR9, CTSB, CTSL, CUEDC2, CUL2, CUL3, CUX1, CXCL8, CYBC1, CYP2C9, CYP2E1, CYTH1, DAO, DAP3, DAPK3, DARS1, DAXX, DAZAP2, DBP, DBX1, DBX2, DCAF6, DDC, DDIT3, DDX17, DDX20, DDX21, DDX24, DDX3X, DDX5, DDX54, DENND2B, DHX15, DHX9, DLX1, DLX2, DLX3, DLX4, DLX5, DLX6, DMWD, DNAJA3, DNAJB1, DNM1L, DNMT3A, DNTTIP2, DPF2, DPM1, DPRX, DRAP1, DRGX, DUT, DUXA, DVL2, DYNC1H1, E2F3, EBF1, ECD, ECH1, EDF1, EED, EEF1A1, EEF1D, EEF2, EFTUD2, EGFR, EGR1, EGR2, EHMT1, EIF2AK2, EIF2AK3, EIF3A, EIF3I, EIF4A1, EIF4G3, EIF5B, ELAVL1, ELF1, ELF3, ELF4, ELK1, ELK3, ELK4, ELP2, EMD, EMX2, EN1, EN2, ENC1, EP300, EP400, EPAS1, EPC1, EPOR, EPRS1, ERBB2, ERCC3, ERF, ERG, ERLEC1, ESR1, ESRRA, ESRRB, ESRRG, ESX1, ETHE1, ETS1, ETS2, ETV1, ETV2, ETV3, ETV4, ETV5, ETV6, EVA1A, EVX1, EVX2, EWSR1, EXOC4, EZH2, F11, F2, F2R, F3, F5, F7, F8, FABP1, FANCG, FASN, FBXL6, FBXO38, FBXW11, FBXW7, FBXW8, FCGR2A, FCN2, FES, FEV, FGFR3, FGR, FHL1, FHL2, FHL3, FIGLA, FKBP1A, FKBP3, FKBP4, FKBP5, FLI1, FLNA, FLNB, FMR1, FN1, FOS, FOSL2, FOXA1, FOXA2, FOXB1, FOXC1, FOXC2, FOXD1, FOXD2, FOXD3, FOXF2, FOXG1, FOXJ1, FOXJ2, FOXJ3, FOXK1, FOXK2, FOXL1, FOXN2, FOXO1, FOXO3, FOXO4, FTL, FUS, FYN, GABARAP, GABARAPL2, GABBR1, GABPA, GABPB1, GADD45A, GADD45G, GADD45GIP1, GAK, GANAB, GAPDH, GATA1, GATA3, GATA4, GATA5, GATA6, GBX1, GBX2, GCA, GCN1, GEMIN4, GFI1B, GHR, GLI1, GLI2, GMEB2, GNAI1, GNB1, GNB2, GNL3, GOPC, GPLD1, GPS1, GPS2, GRB14, GRB2, GRHL1, GRN, GSK3B, GSN, GSX1, GSX2, GTF2B, GTF2E2, GTF2F1, GTF2F2, GTF2H1, GTF2I, GTF3C3, GTF3C4, GUCY2D, H3-3A, HADHB, HAND2, HAX1, HBB, HCFC1, HCK, HDAC1, HDAC2, HDAC3, HDAC5, HDAC6, HDAC7, HDLBP, HEATR1, HELZ2, HES1, HESX1, HEXIM1, HEXIM2, HFE, HIF1A, HK1, HLCS, HLF, HLX, HMGA1, HMGB1, HMGB2, HMX1, HMX2, HMX3, HNF1A, HNF1B, HNF4A, HNRNPA1, HNRNPA2B1, HNRNPA3, HNRNPC, HNRNPD, HNRNPK, HNRNPM, HNRNPU, HOXA1, HOXA11, HOXA13, HOXA2, HOXA3, HOXA4, HOXA6, HOXA7, HOXA9, HOXB13, HOXB2, HOXB3, HOXB4, HOXB5, HOXB7, HOXB8, HOXB9, HOXC11, HOXC13, HOXC4, HOXC5, HOXC6, HOXC9, HOXD1, HOXD12, HOXD13, HOXD3, HOXD8, HOXD9, HP, HSBP1, HSF1, HSF2, HSF4, HSP90AA1, HSP90AB1, HSP90B1, HSPA1A, HSPA4, HSPA5, HSPA8, HSPA9, HSPB1, HSPD1, HTT, HUWE1, HYOU1, IARS1, ICAM1, ID1, ID2, ID3, IDE, IER3, IFI16, IFI35, IFNAR1, IGF2, IGF2R, IGFALS, IGFBP3, IGFBP4, IGFBP5, IGFBP6, IGFBP7, IKBKB, IKBKG, IL1RAP, IL2RB, IL6R, IL6ST, ILF3, ING4, INO80, INO80E, INSIG1, IPO9, IQGAP1, IQGAP2, IRF2, IRF2BP1, IRF3, IRF8, IRF9, ISL2, ISX, ITCH, ITGAL, ITGAX, ITGB2, JAK1, JAK2, JARID2, JDP2, JMJD1C, JUN, JUNB, JUND, JUP, KAT2A, KAT2B, KAT5, KAT7, KCNAB2, KDM1A, KDM5A, KEAP1, KHDRBS1, KHSRP, KLF10, KLF12, KLF16, KLF4, KLF6, KLF7, KLKB1, KMT2D, KMT2E, KNG1, KPNA1, KPNB1, KRT10, KRT18, KRT19, KRT8, LARS1, LBP, LBX2, LCAT, LCOR, LCP1, LDB1, LDHA, LDHB, LDOC1, LEF1, LGALS8, LHX1, LHX2, LHX3, LHX4, LHX5, LHX6, LHX8, LHX9, LIG3, LIPC, LMNA, LMO2, LMO4, LMX1A, LMX1B, LRIF1, LRP1, LRPPRC, LUC7L, LYN, MACROD1, MAD2L2, MAF, MAFB, MAFF, MAFG, MAFK, MAGED1, MAP2K1, MAP3K4, MAP3K7, MAP3K8, MAP7D1, MAPK1, MAPK11, MAPK13, MAPK14, MAPK3, MAPK7, MAPK8, MAPK9, MAPKAPK2, MAPKAPK3, MAPRE1, MAPRE2, MAPRE3, MASP1, MASP2, MAST2, MAX, MAZ, MCM7, MDFIC, MDM2, MECP2, MECR, MED1, MED10, MED12, MED13, MED14, MED15, MED16, MED17, MED20, MED21, MED23, MED24, MED25, MED31, MED6, MED7, MEF2A, MEF2B, MEF2D, MEIS1, MEIS2, MEIS3, MEN1, MEOX1, MEOX2, MET, MGMT, MIXL1, MKLN1, MLH1, MLLT6, MLX, MLXIP, MLXIPL, MMS19, MNAT1, MNT, MNX1, MORC4, MPPED1, MRPS31, MRTFA, MRTO4, MSH2, MSH6, MSX1, MSX2, MTA1, MTA2, MTA3, MTCH2, MTDH, MTHFD1, MTOR, MTPN, MVP, MXD1, MXD4, MYBBP1A, MYC, MYCBP2, MYCN, MYEF2, MYH14, MYH9, MYL6, MYO1B, MYO1C, MYOD1, NAB1, NACA, NAP1L1, NAT10, NBR1, NCK1, NCK2, NCOA1, NCOA2, NCOA3, NCOA4, NCOA6, NCOA7, NCOR1, NCOR2, NDRG2, NDUFA13, NDUFS2, NEDD4L, NEDD8, NELFB, NFATC1, NFE2, NFE2L1, NFE2L2, NFE2L3, NFIA, NFIB, NFIC, NFIL3, NFIX, NFKB1, NFKB2, NFKBIA, NFKBIB, NFKBIE, NFKBIZ, NFYA, NFYB, NFYC, NHERF1, NHLH1, NKRF, NKX1-2, NKX2-5, NKX6-1, NKX6-2, NKX6-3, NMI, NOBOX, NONO, NOP56, NOP58, NOTCH1, NOTO, NPAS2, NPM1, NR0B2, NR1H2, NR1H3, NR1I2, NR1I3, NR2C1, NR2C2, NR2C2AP, NR2E1, NR2F1, NR2F2, NR2F6, NR3C1, NR3C2, NR4A1, NR4A2, NR5A1, NR5A2, NR6A1, NRBF2, NRF1, NRIP1, NRL, NSD1, NSD2, NUCLEOLIN, NUMA1, NUP133, NUP205, NUP93, OGDHL, ONECUT1, ONECUT2, ONECUT3, OPA1, OTC, OTP, OTUB1, OTUD5, OTX1, P4HB, PA2G4, PABPC1, PAK1, PAK2, PARK7, PARP1, PARP10, PAX3, PAX4, PAX6, PAX7, PBX1, PBX2, PBXIP1, PCGF2, PCNA, PDCD4, PDGFRA, PDGFRB, PDIA3, PDS5A, PDS5B, PDX1, PELP1, PFAS, PFDN5, PFN1, PGR, PHB1, PHB2, PHC2, PHF8, PHGDH, PHOX2A, PHOX2B, PIAS1, PIAS2, PIAS3, PIAS4, PIK3CA, PIK3R1, PIN1, PITX3, PKLR, PKNOX1, PKNOX2, PLAT, PLCG1, PLEKHM1, PLG, PLTP, PMF1, PML, PNKP, PNRC2, POGZ, POLE, POLR2A, POLR2B, POLR2C, POLR2D, POR, POT1, POU1F1, POU2F1, POU2F2, POU2F3, POU3F1, POU3F2, POU3F3, POU3F4, POU4F1, POU4F2, POU4F3, POU5F1B, POU6F1, POU6F2, PPARA, PPARD, PPARG, PPARGC1A, PPID, PPP1CA, PPP1CC, PPP1R13L, PPP2CA, PPP2CB, PPP2R1A, PPP3CA, PPP3CB, PPP4C, PPP5C, PPRC1, PRDM2, PRDX1, PRDX2, PRDX3, PRKAB2, PRKACA, PRKCD, PRKCSH, PRKCZ, PRKDC, PRMT1, PRMT2, PRMT5, PROC, PROCR, PROP1, PROX1, PRPF6, PRPF8, PRRC2A, PRRX1, PRRX2, PSAP, PSEN1, PSIP1, PSMA1, PSMA3, PSMC1, PSMC3, PSMC5, PSMD1, PSMD10, PSMD2, PSMD4, PTEN, PTGES3, PTK2, PTK2B, PTMA, PTMS, PTN, PTPN1, PTPN11, PTPN12, PTPN2, PTPN6, PTPRJ, PTPRK, PURA, RAC1, RAC3, RACK1, RAD54L2, RAD9A, RAF1, RAI14, RALBP1, RAN, RANBP9, RANGAP1, RARA, RARB, RARG, RASA1, RAX, RB1, RBBP4, RBBP5, RBBP7, RBCK1, RBFOX2, RBM28, RBM39, RCHY1, RCOR1, RDX, REL, RELA, RELB, REPS1, REST, REXO4, RFC1, RFC4, RFX1, RFX2, RFX3, RFX4, RFX5, RFXANK, RFXAP, RHOXF2, RNF128, RNF14, RNF187, RNF2, RNF25, RNF4, RNF6, RNF8, RORA, RPA2, RPA3, RPL11, RPL13, RPL18, RPL18A, RPL23, RPL36, RPL36AL, RPL38, RPL7, RPL7A, RPL8, RPL9, RPLP0, RPN2, RPP30, RPS11, RPS12, RPS13, RPS14, RPS16, RPS18, RPS2, RPS20, RPS24, RPS26, RPS3, RPS3A, RPS4X, RPS6KA1, RPS6KA3, RPS6KA4, RPS8, RPS9, RTCB, RUNX1, RUNX2, RUNX3, RUVBL1, RUVBL2, RWDD2B, RXRA, RXRB, RXRG, RYBP, S100A8, S1PR1, SAFB, SAFB2, SALL1, SAP130, SAP30, SART3, SATB1, SCAP, SCARB1, SDAD1, SDF4, SEC13, SEC16B, SENP5, SERPINA5, SERPINB6, SERPINC1, SERPIND1, SERPINE1, SERPING1, SETD6, SETD7, SF1, SF3B1, SFPQ, SGK1, SH3KBP1, SHC1, SHFL, SHMT2, SHOX2, SIK1, SIN3A, SIN3B, SIRT1, SIRT2, SIRT6, SKI, SKP1, SKP2, SLC25A4, SLC25A5, SLC40A1, SMAD1, SMAD2, SMAD3, SMAD4, SMARCA2, SMARCA4, SMARCA5, SMARCB1, SMARCC1, SMARCC2, SMARCD1, SMARCE1, SMC4, SNAI1, SNAP29, SNIP1, SNRNP200, SNRNP70, SNW1, SNX1, SNX2, SNX4, SOAT1, SOCS1, SOX11, SOX3, SOX30, SOX4, SOX9, SP1, SP100, SP3, SP4, SP8, SPI1, SPOP, SPTAN1, SQOR, SQSTM1, SRA1, SRC, SREBF1, SREBF2, SRF, SRFBP1, SRI, SRSF11, SS18, SSRP1, SSTR1, STAP2, STAT1, STAT3, STAT4, STAT5A, STAT5B, STAU1, STIP1, STK16, STRN4, STUB1, STX8, SUB1, SUCLG1, SUMO1, SUMO2, SUMO3, SUZ12, SVIL, SYMPK, SYNCRIP, TAB1, TAB2, TADA2A, TADA3, TAF1, TAF11, TAF4, TAF5, TAF5L, TAF6, TAF9, TAGLN, TARS1, TAT, TBK1, TBP, TBR1, TBX21, TCF12, TCF20, TCF21, TCF3, TCF4, TCF7, TCF7L1, TCF7L2, TDG, TDP2, TEAD1, TEAD3, TEF, TENT5A, TERF1, TF, TFAP4, TFE3, TFEB, TFEC, TFR2, TGFB1I1, TGIF1, TGIF2, TGIF2LX, THBD, THBS1, THRA, THRB, TIAM1, TLE1, TLE5, TLN2, TLX2, TMF1, TMOD3, TNIP2, TNK2, TNS2, TOMM20, TOP1, TOP2B, TP53, TP53BP1, TP53BP2, TPM1, TRAM1, TRIB3, TRIM24, TRIM25, TRIM28, TRIM33, TRIP10, TRIP4, TRPC4AP, TRRAP, TSC2, TSC22D3, TSG101, TTR, TUBA1A, TUBA1B, TUBA1C, TUBA4A, TUBB, TXN, TXNRD1, UBE2D1, UBE2D4, UBE2E1, UBE2E2, UBE2E3, UBE2I, UBE2N, UBE3A, UBQLN4, UBTF, UCHL5, UIMC1, UNC5CL, UNCX, USF2, USP11, USP12, USP28, USP3, USP36, USP7, USPL1, UTP14A, UXT, VARS1, VAX1, VAX2, VCAM1, VCP, VDAC1, VHL, VNN2, VSX1, VSX2, WDR5, WDR77, WWTR1, XBP1, XPO1, XPO5, XRCC5, XRCC6, YAP1, YBX1, YBX3, YEATS4, YWHAB, YWHAE, YWHAG, YWHAH, YWHAQ, YWHAZ, YY1, ZBTB14, ZBTB16, ZBTB17, ZBTB18, ZBTB2, ZBTB7A, ZEB1, ZFYVE9, ZHX1, ZHX2, ZHX3, ZIC2, ZMIZ1, ZMYND11, ZNF121, ZNF143, ZNF281, ZNF398, ZNF652, ZNHIT3

Column: 41467_2019_13208_MOESM7_ESM.xlsx-Liver-NODE2
Caption: diagram of shared MetSyn genes among the three tissue-specific networks. See also Supplementary Data **4**  Supplementary Data 4
Genes (1327): A1BG, A1CF, A2M, AATF, ABCA1, ABCB11, ABCG5, ABCG8, ABL1, ACACB, ACKR2, ACKR5, ACLY, ACMSD, ACOT12, ACSL5, ACSM2A, ACTB, ACTL6A, ACTN1, ACTN4, ACTR2, ACTR3, ACTR5, ACTR8, ADA, ADCY10, ADD1, ADH1A, AFDN, AFM, AGXT2, AHNAK, AHR, AHSA1, AHSG, AIP, AKAP13, AKAP8, AKAP8L, AKR1B1, AKR1D1, AKT1, AKT2, ALB, ALDOB, ALYREF, AMBP, ANG, ANGPTL3, ANGPTL6, ANGPTL8, ANKRA2, ANKS4B, ANP32A, ANP32B, ANXA2, APCS, APLP2, APOA1, APOA2, APOA4, APOA5, APOB, APOC1, APOC2, APOC3, APOC4, APOE, APOF, APOH, APOM, APP, APPBP2, AR, ARG1, ARHGEF2, ARID4B, ARID5A, ARNT, ARRB1, ASCC1, ASCC2, ASF1A, ASGR1, ASGR2, ASH2L, ASPDH, ASXL1, ASXL2, ATAD2, ATF1, ATF2, ATF3, ATF4, ATF5, ATF6, ATF7, ATF7IP, ATG101, ATIC, ATM, ATP2A2, ATP5F1B, ATP5F1C, ATP5MF, ATXN2, AXIN1, BACH1, BAG1, BAG3, BAP1, BBOX1, BBS1, BBS2, BBS4, BCAR1, BCAS2, BCKDK, BCL3, BCL6, BCLAF1, BCOR, BDH1, BHLHE40, BIN1, BLCAP, BMAL1, BMP10, BRD3, BRD4, BRD8, BRI3BP, BTF3, BTRC, C1QA, C3, C5, C5AR1, C6, C7, C8A, C8G, CABIN1, CAD, CALM1, CALR, CAPN1, CARHSP1, CARM1, CASP3, CASP8, CAV1, CBFA2T3, CBR1, CBX1, CCDC106, CCL16, CCNC, CCND1, CCND3, CCNDBP1, CCNH, CCNT1, CCT2, CCT7, CD4, CD5L, CD93, CDAN1, CDC25B, CDC27, CDC34, CDC37, CDHR2, CDK10, CDK2, CDK4, CDK5, CDK7, CDK8, CDK9, CDKN1A, CDR2, CEBPA, CEBPB, CEBPD, CEBPG, CEP57, CERS2, CFH, CFHR3, CFHR4, CFHR5, CFL1, CHD3, CHD4, CHD8, CHD9, CHDH, CHST9, CHUK, CITED2, CLDN14, CLEC1B, CLEC4G, CLOCK, CLRN3, CLTC, CLTCL1, COMMD1, COMMD6, COP1, COPA, COPG1, COPS2, COPS3, COPS4, COPS5, COPS6, COPS7A, CORO1A, COX5B, CPB2, CPN1, CPN2, CREB1, CREB3, CREB3L2, CREB3L3, CREBBP, CREBRF, CREBZF, CREM, CRK, CRKL, CRP, CRY1, CSK, CSNK1E, CSNK2A1, CSNK2A2, CSNK2B, CTBP1, CTCF, CTDSP2, CTNNB1, CTNNBIP1, CTPS1, CTR9, CTSB, CTSL, CUEDC2, CUL2, CUL3, CUX1, CXCL8, CYBC1, CYP17A1, CYP1A2, CYP2B6, CYP2C19, CYP2C8, CYP2C9, CYP2D6, CYP2E1, CYP4A22, CYP4F3, CYP7A1, CYP8B1, CYTH1, DAO, DAP3, DAPK3, DARS1, DAXX, DAZAP2, DBH, DBP, DCAF6, DDC, DDIT3, DDX17, DDX20, DDX21, DDX24, DDX3X, DDX5, DDX54, DENND2B, DGKD, DHX15, DHX9, DMWD, DNAJA3, DNAJB1, DNM1L, DNMT3A, DNTTIP2, DPF2, DPM1, DRAP1, DUT, DVL2, DYNC1H1, E2F3, ECD, ECH1, EDF1, EED, EEF1A1, EEF1D, EEF2, EFTUD2, EGFR, EGR1, EHMT1, EIF2AK2, EIF2AK3, EIF3A, EIF3I, EIF4A1, EIF4G3, EIF5B, ELAVL1, ELF1, ELF3, ELK1, ELK3, ELK4, ELP2, EMD, ENC1, ENPP7, EP300, EP400, EPAS1, EPC1, EPOR, EPRS1, ERBB2, ERCC3, ERF, ERLEC1, ESPN, ESR1, ESRRA, ETHE1, ETNK2, ETS1, ETS2, ETV5, ETV6, EVA1A, EWSR1, EXOC4, EZH2, F11, F12, F13B, F2, F2R, F3, F5, F7, F8, F9, FABP1, FAM151A, FANCG, FASN, FBXL6, FBXO38, FBXW11, FBXW7, FBXW8, FCAMR, FCGR2A, FCN2, FES, FETUB, FGA, FGB, FGF21, FGF23, FGFR3, FGFR4, FGG, FGL1, FGR, FHL1, FHL2, FHL3, FKBP1A, FKBP3, FKBP4, FKBP5, FLI1, FLNA, FLNB, FMR1, FN1, FOS, FOSL2, FOXA1, FOXJ3, FOXK1, FOXK2, FOXN2, FOXO1, FOXO3, FOXO4, FTL, FUS, FYN, G6PC1, GABARAP, GABARAPL2, GABBR1, GABPA, GABPB1, GADD45A, GADD45G, GADD45GIP1, GAK, GANAB, GAPDH, GAS2, GATA4, GATA6, GC, GCA, GCN1, GDF2, GEMIN4, GHR, GLOD5, GLYCTK, GNAI1, GNB1, GNB2, GNL3, GOPC, GPLD1, GPS1, GPS2, GRAMD1C, GRB14, GRB2, GRN, GSK3B, GSN, GSTA2, GSTZ1, GTF2B, GTF2E2, GTF2F1, GTF2F2, GTF2H1, GTF2I, GTF3C3, GTF3C4, GUCA2B, GYS2, H3-3A, HABP2, HADHB, HAND2, HAO1, HAO2, HAX1, HBB, HCFC1, HCK, HDAC1, HDAC2, HDAC3, HDAC5, HDAC6, HDAC7, HDLBP, HEATR1, HELZ2, HES1, HEXIM1, HEXIM2, HFE, HGFAC, HIF1A, HJV, HK1, HLCS, HLF, HMGA1, HMGB1, HMGB2, HNF1A, HNF1B, HNF4A, HNRNPA1, HNRNPA2B1, HNRNPA3, HNRNPC, HNRNPD, HNRNPK, HNRNPM, HNRNPU, HP, HPR, HPX, HRG, HSBP1, HSF1, HSF2, HSP90AA1, HSP90AB1, HSP90B1, HSPA1A, HSPA4, HSPA5, HSPA8, HSPA9, HSPB1, HSPD1, HTT, HUWE1, HYOU1, IARS1, ICAM1, ID1, ID2, ID3, IDE, IER3, IFI16, IFI35, IFNAR1, IGF2, IGF2R, IGFALS, IGFBP1, IGFBP3, IGFBP4, IGFBP5, IGFBP6, IGFBP7, IGSF23, IKBKB, IKBKG, IL1RAP, IL2RB, IL6R, IL6ST, ILF3, ING4, INHBC, INO80, INO80E, INSIG1, IPO9, IQCN, IQGAP1, IQGAP2, IRF2, IRF2BP1, IRF3, IRF8, IRF9, ITCH, ITGAL, ITGAX, ITGB2, ITIH1, JAK1, JAK2, JARID2, JDP2, JMJD1C, JUN, JUNB, JUND, JUP, KAT2A, KAT2B, KAT5, KAT7, KCNAB2, KCNB1, KDM1A, KDM5A, KEAP1, KHDRBS1, KHSRP, KLF10, KLF12, KLF16, KLF4, KLF6, KLF7, KLKB1, KMT2D, KMT2E, KNG1, KPNA1, KPNB1, KRT10, KRT18, KRT19, KRT8, LARS1, LBP, LCAT, LCOR, LCP1, LDB1, LDHA, LDHB, LDOC1, LECT2, LGALS8, LHX2, LIG3, LIPC, LMNA, LMO2, LMO4, LRIF1, LRP1, LRPPRC, LRRC19, LUC7L, LYN, MACROD1, MAD2L2, MAEL, MAF, MAFB, MAFF, MAFG, MAFK, MAGED1, MAMDC4, MAP2K1, MAP3K4, MAP3K7, MAP3K8, MAP7D1, MAPK1, MAPK11, MAPK13, MAPK14, MAPK3, MAPK7, MAPK8, MAPK9, MAPKAPK2, MAPKAPK3, MAPRE1, MAPRE2, MAPRE3, MASP1, MASP2, MAST2, MAX, MAZ, MBL2, MBNL3, MCM7, MDFIC, MDM2, MECP2, MECR, MED1, MED10, MED12, MED13, MED14, MED15, MED16, MED17, MED20, MED21, MED23, MED24, MED25, MED31, MED6, MED7, MEF2A, MEF2D, MEN1, MET, MGMT, MKLN1, MLH1, MLIP, MLLT6, MLX, MLXIP, MLXIPL, MMS19, MNAT1, MNT, MOGAT3, MORC4, MPPED1, MRPS31, MRTFA, MRTO4, MSH2, MSH6, MT1B, MTA1, MTA2, MTA3, MTCH2, MTDH, MTHFD1, MTOR, MTPN, MUCL3, MVP, MXD1, MXD4, MYBBP1A, MYC, MYCBP2, MYH14, MYH9, MYL6, MYO1B, MYO1C, NAB1, NACA, NAP1L1, NAT10, NBR1, NCK1, NCK2, NCOA1, NCOA2, NCOA3, NCOA4, NCOA6, NCOA7, NCOR1, NCOR2, NDRG2, NDUFA13, NDUFS2, NEDD4L, NEDD8, NELFB, NFE2L1, NFE2L2, NFE2L3, NFIB, NFIC, NFIL3, NFIX, NFKB1, NFKB2, NFKBIA, NFKBIB, NFKBIE, NFKBIZ, NFYA, NFYB, NFYC, NGEF, NHERF1, NKRF, NMI, NONO, NOP56, NOP58, NOTCH1, NPAS2, NPC1L1, NPM1, NR0B2, NR1H2, NR1H3, NR1H4, NR1I2, NR1I3, NR2C1, NR2C2, NR2C2AP, NR2F1, NR2F2, NR2F6, NR3C1, NR3C2, NR4A1, NR4A2, NR5A2, NRBF2, NRF1, NRIP1, NSD1, NSD2, NUCLEOLIN, NUMA1, NUP133, NUP205, NUP93, OGDHL, OIT3, ONECUT1, ONECUT2, OPA1, OTC, OTUB1, OTUD5, OXT, P4HB, PA2G4, PABPC1, PAK1, PAK2, PARK7, PARP1, PARP10, PBX2, PBXIP1, PCGF2, PCNA, PDCD4, PDGFRA, PDGFRB, PDIA3, PDS5A, PDS5B, PELP1, PEMT, PFAS, PFDN5, PFKFB1, PFN1, PGLYRP2, PHB1, PHB2, PHC2, PHF8, PHGDH, PIAS1, PIAS2, PIAS3, PIAS4, PIK3CA, PIK3R1, PIN1, PKLR, PKNOX1, PLA2G12B, PLAT, PLCG1, PLEKHM1, PLG, PLIN2, PLTP, PMF1, PML, PNKP, PNRC2, POGZ, POLE, POLR2A, POLR2B, POLR2C, POLR2D, PON1, POR, POT1, PPARA, PPARD, PPARG, PPARGC1A, PPID, PPP1CA, PPP1CC, PPP1R13L, PPP2CA, PPP2CB, PPP2R1A, PPP3CA, PPP3CB, PPP4C, PPP5C, PPRC1, PRDM2, PRDX1, PRDX2, PRDX3, PRKAB2, PRKACA, PRKCD, PRKCSH, PRKCZ, PRKDC, PRMT1, PRMT2, PRMT5, PROC, PROCR, PRODH2, PROX1, PRPF6, PRPF8, PRR19, PRRC2A, PSAP, PSEN1, PSIP1, PSMA1, PSMA3, PSMC1, PSMC3, PSMC5, PSMD1, PSMD10, PSMD2, PSMD4, PTEN, PTGES3, PTK2, PTK2B, PTMA, PTMS, PTN, PTPN1, PTPN11, PTPN12, PTPN2, PTPN6, PTPRJ, PTPRK, PURA, RAC1, RAC3, RACK1, RAD54L2, RAD9A, RAF1, RAI14, RALBP1, RAN, RANBP9, RANGAP1, RARA, RASA1, RB1, RBBP4, RBBP5, RBBP7, RBCK1, RBFOX2, RBM28, RBM39, RBM47, RCHY1, RCL1, RCOR1, RD3L, RDX, RELA, RELB, REPS1, REST, REXO4, RFC1, RFC4, RFX1, RFX5, RFXANK, RFXAP, RNASE4, RNF128, RNF14, RNF187, RNF2, RNF25, RNF4, RNF6, RNF8, RORA, RPA2, RPA3, RPL11, RPL13, RPL18, RPL18A, RPL23, RPL36, RPL36AL, RPL38, RPL7, RPL7A, RPL8, RPL9, RPLP0, RPN2, RPP30, RPS11, RPS12, RPS13, RPS14, RPS16, RPS18, RPS2, RPS20, RPS24, RPS26, RPS3, RPS3A, RPS4X, RPS6KA1, RPS6KA3, RPS6KA4, RPS8, RPS9, RTCB, RTN4RL2, RTP3, RUVBL1, RUVBL2, RWDD2B, RXRA, RXRB, RYBP, S100A8, S1PR1, SAFB, SAFB2, SALL1, SAP130, SAP30, SARDH, SART3, SATB1, SCAP, SCARB1, SCN8A, SDAD1, SDF4, SEC13, SEC16B, SENP5, SERPINA10, SERPINA4, SERPINA5, SERPINA6, SERPINA7, SERPINB6, SERPINC1, SERPIND1, SERPINE1, SERPING1, SETD6, SETD7, SF1, SF3B1, SFPQ, SGK1, SH3KBP1, SHBG, SHC1, SHFL, SHMT2, SIK1, SIN3A, SIN3B, SIRT1, SIRT2, SIRT6, SKI, SKP1, SKP2, SLC10A1, SLC17A1, SLC17A2, SLC17A3, SLC17A4, SLC22A7, SLC22A9, SLC25A4, SLC25A47, SLC25A5, SLC26A1, SLC28A1, SLC2A2, SLC34A1, SLC39A14, SLC39A5, SLC40A1, SLC51B, SLC5A1, SLC5A9, SLC7A9, SLCO1B1, SLCO1B3, SMAD1, SMAD2, SMAD3, SMAD4, SMARCA2, SMARCA4, SMARCA5, SMARCB1, SMARCC1, SMARCC2, SMARCD1, SMARCE1, SMC4, SNAI1, SNAP29, SNIP1, SNRNP200, SNRNP70, SNW1, SNX1, SNX2, SNX4, SOAT1, SOCS1, SP1, SP100, SP3, SPI1, SPIC, SPOP, SPP2, SPTAN1, SQOR, SQSTM1, SRA1, SRC, SREBF1, SREBF2, SRF, SRFBP1, SRI, SRSF11, SS18, SSRP1, SSTR1, ST6GAL1, STAB2, STAP2, STAT1, STAT3, STAT4, STAT5A, STAT5B, STAU1, STIP1, STK16, STRN4, STUB1, STX8, SUB1, SUCLG1, SUMO1, SUMO2, SUMO3, SUZ12, SVIL, SYMPK, SYNCRIP, TAB1, TAB2, TADA2A, TADA3, TAF1, TAF11, TAF4, TAF5, TAF5L, TAF6, TAF9, TAGLN, TARS1, TAT, TBK1, TBP, TCF12, TCF20, TCF3, TCF7, TCF7L1, TCF7L2, TDG, TDP2, TEAD1, TEAD3, TENT5A, TERF1, TF, TFAP4, TFE3, TFEB, TFR2, TGFB1I1, TGIF1, TGIF2, THBD, THBS1, THPO, THRA, THRB, TIAM1, TKFC, TLE1, TLE5, TLN2, TM4SF5, TMED6, TMF1, TMOD3, TMPRSS6, TNIP2, TNK2, TNS2, TOMM20, TOP1, TOP2B, TP53, TP53BP1, TP53BP2, TPM1, TRAM1, TRIB3, TRIM24, TRIM25, TRIM28, TRIM33, TRIM40, TRIP10, TRIP4, TRPC4AP, TRRAP, TSC2, TSC22D3, TSG101, TTC36, TTPAL, TTR, TUBA1A, TUBA1B, TUBA1C, TUBA4A, TUBB, TXN, TXNRD1, UBE2D1, UBE2D4, UBE2E1, UBE2E2, UBE2E3, UBE2I, UBE2N, UBE3A, UBQLN4, UBTF, UCHL5, UGT1A1, UGT1A4, UGT1A6, UGT1A8, UGT2A3, UIMC1, UNC5CL, UPB1, UROC1, USF2, USP11, USP12, USP28, USP3, USP36, USP7, USPL1, UTP14A, UXT, VARS1, VCAM1, VCP, VDAC1, VHL, VNN2, VTN, WDR5, WDR77, WWTR1, XBP1, XPO1, XPO5, XRCC5, XRCC6, YAP1, YBX1, YBX3, YEATS4, YWHAB, YWHAE, YWHAG, YWHAH, YWHAQ, YWHAZ, YY1, ZBTB16, ZBTB17, ZBTB18, ZBTB2, ZBTB7A, ZEB1, ZFYVE9, ZHX1, ZHX2, ZHX3, ZMIZ1, ZMYND11, ZNF121, ZNF281, ZNF398, ZNHIT3
